Paper: PMC12580881 (part 3 of 6)
Source: Rummagene, which extracts columns of genes from supplementary tables. Genes are given as human symbols even where the study used another organism, and not in the table's order.

Column: CAS-116-3016-s003.xlsx-GSEA_hemato_stem_gmt-Unnamed_74
Genes (96): H2BC4 IFNG DNMT3B IL10RB GRK2 MECOM DYNC2I1 JAM2 DBN1 FUT8 LSM2 HMGCS1 LAIR1 JCHAIN FBLN7 ICA1 MRPL12 EVI5 HAL LDLRAP1 EREG HJV SH3TC1 HOPX HSPA5 FXN MSH5 GTF2IRD1 MNS1 INMT IDE CAPSL ANP32A GPD2 IL1R1 SLC39A8 ITIH5 GCLC HDDC2 RPL35A COX15 GAA IER3 GALNT3 HROB HEY1 NANS CCNB1 GRHPR EGLN3 MNDA DCK H2AZ2 H2BC21 GMPR2 ITGA2B FCER1G HGSNAT INO80E ITM2C FCF1 METTL2B MED13 HMBOX1 IL21R KDM2B E2F8 KLB CLEC4E GORASP2 MTHFD2 GCAT GSTK1 LSG1 LRP6 GPX1 GP6 NOD1 CA3 LIMA1 GCM2 HIF1A CD84 IPO8 DRC4 GRINA VEGFA GPAA1 INPP5B ICE1 GPR153 GRN IL10RA HSD11B2 H2AC6 GABARAPL1

Column: CAS-116-3016-s003.xlsx-GSEA_hemato_stem_gmt-Unnamed_75
Genes (95): MACROH2A1 HBE1 IFI35 LMBR1 LRRC1 HSPA8 IQSEC1 CDK5RAP3 EBF3 MFSD6 LRRC58 CLEC5A MED20 GADD45B H4C9 HMGCR FGL2 ITPR2 HES6 LSM7 CCNC MRPS25 KIAA1217 EYA4 KCNAB3 MEIS1 DCTPP1 H2BC10 INTS5 ELANE INTS4 HTR2B GTF2IRD1 GZMA HCFC1 MTMR2 GFM1 GAS6 MPO GCLM IL24 GTSE1 IL5 SLC24A3 HDAC2 HGS GP9 GNB3 ITGA3 GTPBP2 CPSF3 IL4R HPCAL1 EIF5A FCER1G IL2RG HIF1A IL12A CA5A HSD17B3 GCNT2 FH DOCK7 JUN GPR132 HOOK2 IDNK ANXA1 KRTAP6-2 WDR26 HMCN1 RPL5 LEF1 KIF18B GABARAPL2 CARMIL2 MPP1 GTPBP6 INTS7 ICAM2 MTIF2 GPHRB SRGN GLB1L NT5C3B DEDD2 HMGN3 JADE1 GARIN5A GRIA4 GEM ETS2 HSP90AA1 HSPA1A NCOA1

Column: CAS-116-3016-s003.xlsx-GSEA_hemato_stem_gmt-Unnamed_76
Genes (95): GRM1 CACNA1G IL2RA CRB3 IKBKE GPSM3 HMOX1 KCTD18 FILIP1L GPX1 HGS KIF22 HTR3B OSBP2 DEGS1 GCH1 EDA FHL2 ELL ANXA4 SUCLG2 GATA4 WWC2 MAF1 H2BC8 HGSNAT IRF7 HDHD3 CPNE3 KCNAB1 ICAM1 IFIH1 GALC RPL8 LIMK1 HIP1 IL16 HSP90AB1 NDUFS2 DCUN1D5 CHD2 HIVEP3 JUN DPPA4 F3 IMPA2 HHEX HTR5A CCR1 HAGHL GBP6 H2AX LSG1 GUCY1A2 HSD17B10 SLC2A5 LPCAT1 KDM4B GZMB CASP8 GLB1L HPGD HEXA KIAA1671 IMMP2L ITGA4 HTT MLLT3 GTF2IRD1 MAGT1 INPP1 MS4A4A IBSP IDH3G HDAC1 ENC1 GGH GMFB MTMR9 GDE1 MGLL FCGR2A MPP3 HMGN5 MID2 FAM234B HOMER1 ITGB2 INTS12 MRPS35 LRIG1 ITSN2 MTPAP LYRM7 GNPDA1

Column: CAS-116-3016-s003.xlsx-GSEA_hemato_stem_gmt-Unnamed_77
Genes (96): IREB2 CIMAP1B LRRK2 MAP3K3 DERL2 GMNN KLF4 LSM2 GK CRACR2B IL9 GCSH ERMAP KCNJ6 EFNA5 MS4A6A GALNT3 IGDCC4 DDIAS LRP6 GRAMD2B FCGR3B KCTD9 ANXA7 KCNK13 GDI1 GINS2 MYL10 HBP1 MAGED2 KIAA0319L H3C4 HSD17B8 MTF2 ID2 MTREX KCTD7 GUCY1B1 FNTA GSTT1 IGFBP2 IRGM H2AC25 HOPX HIGD1B IER3 GATA2 HIPK2 NF1 IMPDH2 IFIT1B IFIT2 F7 IPO9 EPRS1 H6PD LTB HPSE KIFC1 CRELD2 MMP11 MAN2A1 GDAP1 DPY19L2 HK2 IL22RA2 CBFA2T2 HSPA1A GLUL HDHD5 MICU2 H3-3B HMGA2 IQCE TAL1 FCMR ITGA5 HNRNPD IL1R2 MREG GRAMD1A SLC33A1 H2AC15 HNRNPDL CACNA1S KANSL2 KCNJ8 ITPR3 HIP1 P2RX4 CCR2 RPL9 GPR68 IMPA1 WWTR1 HOXC5

Column: CAS-116-3016-s003.xlsx-GSEA_hemato_stem_gmt-Unnamed_78
Genes (96): HP MPHOSPH9 MAPKAPK5 MVP GJA1 KDM3A HAGH KCTD12 ITGA6 HBEGF HIF1A ESPL1 MYO5A DENND11 CAPN2 IL21 KRT19 DGKH KLHL24 GLRX MAP4K3 H2BC3 HIVEP1 P4HA2 IRAK3 INKA1 DPY19L3 HSPA2 LRRC1 HLA-A IRF3 HEMK1 MTG1 IFIT2 CLN8 CBFA2T3 HSD3B1 IGF2BP2 KIRREL3 NFKB1 HMGN2 HMBOX1 AP2M1 IL13RA1 ILK ID1 GPR84 GJD2 GBP4 HSD17B11 GSTT2 ICAM2 HOXB3 INTS14 KCNK15 CRTAC1 H4C2 KLF3 GTF2B HACL1 KLF17 ITPA GABRB1 SLC35E2B HNRNPUL1 HNRNPH1 FAM117A GIP IMP3 HBE1 FHDC1 HSPB1 MRPS18B ITGB7 MYCN IER5 MSI2 KIN ZFHX3 EHD3 MARCHF3 GLCE MAPK8IP2 ISG15 EPX LYSMD1 RPS10 CD300A TAX1BP3 IYD FCN1 GCAT GNAT2 HACD4 MDC1 CRIPTO

Column: CAS-116-3016-s003.xlsx-GSEA_hemato_stem_gmt-Unnamed_79
Genes (96): ZNF322 HIVEP2 CCAR1 HOPX HSD17B3 GZMA HTT CSRNP1 NME3 KRT10 MARCHF7 GPANK1 FHIT KIF5A KLF2 NCBP1 HASPIN HMHB1 GGT5 MIA FBN1 MSR1 MAN1C1 MSMO1 IRS2 KLHDC3 COLGALT2 GOLIM4 EIF4E3 ISG20 INTS13 IREB2 MED4 ING4 CAPN7 MYLK MS4A10 HMGCS2 IFIT3 GLUD1 KIF23 HSPA1B GARRE1 MLLT3 HPCAL1 PCSK9 HK1 ITGA3 HPSE HDC HMGCL FGFBP2 MDN1 IFNG ITGA8 ITGAM RPS14 DERL3 LAMTOR4 GLA IFI35 FCAR TCF25 KAT2B MOCS2 ID2 GLIPR1L1 HSD17B10 AP3B1 KRTAP2-4 HEXIM2 CRYZL1 DPY19L4 IL15 MYG1 ID3 QTMAN IFITM3 LFNG GEM IER5 CD33 LYRM7 JDP2 IQSEC2 JTB HBS1L MYOM1 HBEGF ERAP1 KIF22 HLA-G HCLS1 GLIS3 GPR88 SLC38A1

Column: CAS-116-3016-s003.xlsx-GSEA_hemato_stem_gmt-Unnamed_80
Genes (95): INTS6L GOLM1 IDH3G CASP9 HMMR METTL8 HCRTR1 LMNB2 HMGN2 MTUS1 KLF1 HPRT1 HSPA5 HSPB2 GLRX NAA50 NABP1 ITGB3 HMGN5 IFFO2 LAIR1 CDC123 HOPX CCDC85B IKZF1 RPS15A NDC1 CSRP1 GNGT2 HNRNPH1 IL12A HDAC6 FBXO11 ITGAX KLC4 HSDL2 EZR MDFI GM2A FN3K MESD IFITM2 ELFN1 GNAI1 KLHL26 MUTYH LEMD1 LAMP1 MYO5C IDH2 E2F2 GLRX5 KTI12 MOSMO FGL2 IKZF2 CST7 HAND2 CPEB4 MAP3K2 GPR88 APBA2 DHCR24 NNT HSD17B10 KLF15 PFKFB4 IRF2 HMGB3 SMARCA4 MYH9 GGA2 KLHL21 ITGAE FCGR1A GNG2 IFI27 IL17RA IFITM3 DPYSL3 LZTFL1 HGD MYO18A TFR2 ITGB7 HADH GZMB HNRNPC JMY ITCH LLGL2 ITGA1 HSPE1 IFNAR1 KBTBD7

Column: CAS-116-3016-s003.xlsx-GSEA_hemato_stem_gmt-Unnamed_81
Genes (93): CAVIN3 HNRNPL MGRN1 IARS2 ITGB2 FERMT2 EGFR MDFIC PHLDA1 GNPTAB ITFG2 IL18RAP IFI35 NDC80 FNTB IKZF2 KIT HERC1 LMO7 KCNK12 KCNN4 HYOU1 TIMM13 IRAK4 GPC1 APEH NEBL GPRC5B NACA IL1RAPL1 IFI16 KLHL24 IFNAR1 CCDC90B RPS17 IL13RA1 HTATIP2 KLHL21 IFITM3 GZMK HOXB3 IFNGR1 SPON1 HNRNPLL GMNN LAPTM4B DHCR7 MAP4K4 LFNG DSG2 HEXIM1 KCNK6 GSTM4 MRPL49 IGF2BP2 FCGR2A GOT1 GLRX5 HMGN5 IL17RA NPR3 HYCC1 CST7 NOP58 KDM3A MYH7 HNRNPF CDC25B CPT1B GNG8 LGALS3BP IGF1 LAP3 MAGI3 MYO5C NECAP2 FGR ITGA4 CTF1 IFT25 LRWD1 IL4R HECA ELL2 KIF23 IL10 LAPTM5 KLF6 GNAQ LTB HBG2 MIIP F2R

Column: CAS-116-3016-s003.xlsx-GSEA_hemato_stem_gmt-Unnamed_82
Genes (93): IL10RA KLRC3 MIX23 LSP1 ILRUN CTSC GNPTAB IL15RA OGT HEXA H1-0 IKBIP LYSMD1 RPS19 ITGAV PIK3IP1 MZF1 NRBP2 MGST2 LRRC8D GTF2H4 KIFC3 IL1R2 IFI44 HOXB7 ICAM1 API5 KIAA0319L MYO10 CREB5 CTDSPL2 MAP3K3 ILDR2 IRF3 FZD7 HINT2 HIF1AN EHBP1L1 NCF1 HNRNPA1 HACD3 KLHDC2 MAP4K5 LPAR2 CCDC93 CDC37L1 STK32B IFITM1 KIF3A LIMD2 ID3 IFNA1 GPAT3 IGFBP6 HOXA10 IL7R FAM13A DHFR HHIPL1 FPR1 EMB LPAR5 FCN1 GSTO1 KLRK1 HSD17B10 LRR1 MED23 GPHN ITGB7 LPAR4 LAMTOR5 TJP2 MSRB2 ITGB4 MYOF GNG10 KITLG NFYA IKZF4 IFNG IFT80 IL9 IL17RA CBFB HOXB6 GPR15 KRTAP8-1 HAVCR1 DST NFKBIE NET1 FH

Column: CAS-116-3016-s003.xlsx-GSEA_hemato_stem_gmt-Unnamed_83
Genes (91): GZMM FYB1 LDLR RPS20 HMGCS2 CRYBG1 IL9 INAVA NINJ1 TMEM14A HOXA5 GPX4 FLNC IGFALS IL36G IER3 MRPL21 IFI44L JAK3 IKBKE ZBED8 LIN9 CBL CCND2 LRRC49 MPDU1 GNPDA1 KIF3B IL12RB2 NSD1 LYSMD2 MPST GAL DTL COXFA4 HAPLN3 MDN1 HJURP MVP CTNNBL1 TARBP1 IRF7 EN1 MAP3K21 GPHRB HBEGF FEN1 LDHA HSD17B14 MME NMRK1 KIF22 HP1BP3 CDC42 LPGAT1 HSPB1 EIF5A2 NAGS LY6G6D IKZF4 HVCN1 LPAR6 HMGCS1 INPP5B IL13RA1 KLF10 AQP3 N4BP1 KRT27 LRRN4CL H2AX IMPDH1 MAPK6 IDE IL18BP GPR65 CTSG NOMO1 PIM1 GSTO1 IL18R1 INCENP OSER1 IL7 KDSR LIPA IFI27L2 H6PD ISYNA1 NIPSNAP3A KMT2A

Column: CAS-116-3016-s003.xlsx-GSEA_hemato_stem_gmt-Unnamed_84
Genes (92): MRI1 GRK5 MEAK7 IDUA INO80C ODC1 ISYNA1 H2AZ1 KRAS TMEM258 ISG15 KLF2 NAGLU KATNB1 FOS IQSEC2 HUS1 GAREM1 HAUS1 IER5 NECTIN1 GZMA IL18BP ARAF LAT KDSR MAGED2 ILK HPGD IL3RA NOC3L GYPB ID4 KNTC1 LRRTM4 IGBP1 LY6G6C HLTF CUEDC1 MPHOSPH10 NCF1 FCGR2B TBCD IRF1 DIAPH3 NKG7 CSF3R KPNA6 CUL2 HADH INHBA IL4R EPN3 GRK6 LMBRD1 MAPKAPK2 PLEKHA4 HES1 METTL8 EBPL IL18RAP NOP10 RPS24 GABARAPL1 MTSS1 ITCH IL18R1 LEF1 CDC6 HBA2 MRPL35 LRRC27 HOXD13 MS4A1 IL1RAPL1 CBX5 KIT NXF1 LPCAT4 CD27 MAN2C1 IFI6 HOXB1 NIN HSPA1A IRF8 INHA IGF2BP3 LPCAT1 IFNAR1 ENDOD1 PAM

Column: CAS-116-3016-s003.xlsx-GSEA_hemato_stem_gmt-Unnamed_85
Genes (93): LYAR GIMAP4 IRF8 IGF1 ARCN1 CDK5 RPS26 LYPD1 NPL IFFO2 ISG20 TCF4 IL21R IMMT LY9 KRTCAP2 DISP2 CCDC6 MARCKS HESX1 IL18RAP HDAC2 MANBA MAP2K5 METTL9 NOP53 IDH3G CUX1 INO80C KBTBD2 NF1 KLF10 IGF2R HLF HS3ST4 IVNS1ABP IFIH1 HSPA5 NKAIN2 NBAS INTS5 MRPL17 IL6ST LIMD1 HOXB5 LPIN1 MRPL45 LGALS3BP CD93 IFT122 MYC ECPAS INPP5A H3-4 INPP5B CSNK2A2 ORM2 HSPE1 GZMB TMEM45A IL5 HBZ P2RY1 MRPL44 KRABD3 FEM1C GSTM1 FOSB PLVAP IL33R EYA4 HPD MAP4K3 KLHL35 ITPRID2 NOL9 LAT2 CX3CR1 INTS15 KLHL8 JAG1 LONP2 IQGAP1 FGF21 GBP6 IL9R IRX4 EPOR LCP2 NRARP HOXA7 TFRC MEIS3

Column: CAS-116-3016-s003.xlsx-GSEA_hemato_stem_gmt-Unnamed_86
Genes (94): IFIT1 MAGOHB L1CAM IRF4 IFTAP HMGB3 INTS6 NSDHL NOSTRIN CXCR4 IRS2 LTB MARCHF7 PCNX1 LACTB HES6 CCL27 IFI44L MCM8 MCOLN1 KRT12 ARF1 N4BP2 CSTA TNFSF10 EPS15 LY75 INSM1 HSPA9 MAFF DKC1 JCHAIN ITGB2 MRPL58 LRRC23 LATS2 THPO IMPA1 CDK9 IGF2BP2 KLHL6 IKBKB FABP4 H1-2 KLRD1 HM13 JAK1 IRF9 GDPD1 ORMDL3 LIMA1 CEMIP2 GNLY IQGAP1 IMMT LPCAT1 JAK2 INSL6 FGGY INTS5 PAICS NEIL2 MEST HTATSF1 TENT4A IFT27 IFT80 KIF11 MBP EMP1 NF2 ISL1 FUS OASL MRPL34 IRF1 HACL2 MAN1A1 KANSL2 NKX6-3 CYB5B PLXNA3 HK3 OAS2 RPS27 HOXA9 KLF6 HSD17B4 GZMK IGFBP4 MTDH MGST2 FZD2 HMGA2

Column: CAS-116-3016-s003.xlsx-GSEA_hemato_stem_gmt-Unnamed_87
Genes (92): MAP3K6 KIF15 INPP5K IMPA2 NTRK3 OTUD6A MTRR FABP7 NEDD4L CTNND1 MARCHF9 ERGIC2 CEACAM4 PDE10A LIN37 ARF3 METTL13 OTUB1 GZMM LARP1 HP PACSIN1 HUS1 HILPDA HOXA10 TNS1 ISG20 IFT74 IQGAP2 ITPKB KRTAP7-1 GLS2 MBD2 LDAF1 GPCPD1 INTS6L PALM2AKAP2 HNRNPD LANCL2 MCUB LRWD1 MCOLN2 FGL2 IRGM ITGB1BP2 ITGA1 IL38 KCNA5 IL1RN RPS28 JPH2 MIGA1 TNF KCTD14 MRPL45 ITGB3 H3C14 CENPP MRRF LASP1 IFIH1 HPN ICOS NPC2 KANSL1 DLX1 KLHL27 LRRTM1 IDH3G MAP4K2 INPP5B IL17RA EOGT CCL3 PRNP HNRNPH1 LCMT2 KCTD10 KAT2A POU2F1 TMEM41B NEK9 MAN1A2 ITGA4 IFIT2 DAPP1 FZD7 LAMP2 CXCR6 NSMCE3 IMP4 MAK16

Column: CAS-116-3016-s003.xlsx-GSEA_hemato_stem_gmt-Unnamed_88
Genes (91): IRF8 ITSN2 HSD11B2 KCNN4 MRPS10 CEP350 GAD1 ERG MAN2C1 LPCAT2 GADD45A ITGA7 MAP2K2 KLRC1 PLSCR4 IDI1 KCNAB1 ITGAL KRABD3 LHFPL2 HCFC1R1 FGR MECP2 IFT172 MINDY2 DNAJA1 NUB1 IGFALS P3H2 LDAH PROM1 LMAN2L MTFMT TPO ITGB5 MFSD2A ITM2C IFIT3 ITPR1 KIF3B ILKAP DBT MDC1 LTA CXXC4 FAM110B IPO4 RPS29 CCL4 HELZ2 PAPSS2 TNFAIP2 MAP4K4 HOXA3 MFHAS1 NEMP2 CEBPZ KIF18A KIF22 H1-0 LDHD INTS14 MEF2D TXNIP GPR18 KAT2A LYL1 PCK2 PAFAH1B3 LDLRAD4 PCLAF PRPS1 ISG20L2 IL17A KCNJ2 INTS6L NKD2 ARF4 IGSF9 ISG15 OR2B6 MVP IDH3G HOXB5 CTSB GML IL20RA ICAM1 IFT57 IL1RAPL2 ETFRF1

Column: CAS-116-3016-s003.xlsx-GSEA_hemato_stem_gmt-Unnamed_89
Genes (94): LRRC41 PCDH12 ARFGAP2 NPFF IFI27L2 CERS6 METTL3 IRX1 DNAJC19 INAVA HOXA5 IFNA14 CEND1 KAT6A MAPK1 INPPL1 MAP2K6 INO80B RABGAP1 KLHL24 PNISR MEX3A KIF23 ERLIN2 PCTP CCNA1 MICOS13 KCNIP4 IREB2 ITGB7 RPS7 PTPRE MYO1B IGF1 LENEP INHBA OTUD4 GNA14 UROD IL12RB2 GALNT3 MTSS1 DCP2 LEMD2 MAGI1 IL6R HIPK2 MTFR1L CXXC5 LELP1 JAG1 PARP11 MAEA KIF20A MLF1 JAK3 GADD45B MAP7 KIAA0040 PARL MRPS2 IRF7 IPO9 HSPA2 ITGAM KRT71 ITGB1 IFIT5 MIS12 KCNJ4 FNTB TNFAIP3 LACC1 LIN7A FAM20A PDK4 ITSN1 CTSH JAK1 IBSP LHX8 MIMS2 MICAL1 IRF9 ITGA9 IST1 H1-2 OSGIN2 MAP3K20 IRF6 NVL GPR65 KLRC2 HIP1R

Column: CAS-116-3016-s003.xlsx-GSEA_hemato_stem_gmt-Unnamed_90
Genes (93): ISG15 RUNX1 ISCU INSM1 PDLIM5 ITGA2B RPL18A MYC TNS3 IPO11 MRPS31 IFITM3 PARP8 MICU1 GYPA PCCA MOB3A KLHDC3 MARK2 ITM2B MFNG GOLGA8A MPP7 KLHL27 ITPKB KRT10 NKIRAS1 MALT1 LSG1 MAPK8 CCNI FAT4 MLANA MUL1 HP1BP3 LIME1 ERMP1 FPR1 HSD17B11 ITGB1BP1 MSL3 GOLM1 CTSS LIX1 KIF20B IMP3 MCM5 HLA-C KCNK13 H2AX KRTAP19-3 OTUB1 FAM220A ARFIP1 CES2 IGLL1 KAT2B LRRC8D MAGED1 IL12B INTS6L IFITM1 ITGAX MARCKS JAK3 LCP2 ITGA5 PCDH7 KCNJ2 CENPM INSYN2B IL15 JMJD6 LGALS1 PADI2 CYP2J2 NSG2 KCNU1 DCTD PNP DPH2 PDLIM1 ITGAE IRF2BP1 LDLRAP1 GALNT2 LAMTOR2 LTC4S KLRC3 JAK2 RAP1GAP MYB HSPA6

Column: CAS-116-3016-s003.xlsx-GSEA_hemato_stem_gmt-Unnamed_91
Genes (94): DCUN1D4 IRF4 G0S2 PADI4 IRF9 KPTN ARHGEF3 KHDRBS1 JPH3 KL IPO11 CETN3 PCBD2 NQO1 HP MDM2 JUNB NAA35 ITGB1 PPP1R16B ITGA6 JARID2 DSCC1 LONRF2 MRPL35 MYCBP2 PES1 LIN9 KCNAB1 MADD ID2 FBLN1 GPC4 MOCOS CD14 MTA2 RPL23A LGALS1 PDZD8 PALS1 IQSEC1 ITIH2 IL18BP PCSK1 HYCC2 IL12RB1 MIXL1 PHLDA3 FBXO34 GANAB IFNG MLYCD HSD3B2 LENG1 ITPKB RASGEF1A NANP CYTH4 PEX1 LSM14B GZMA LGMN LSM7 KLF13 PDLIM7 MARK2 KCNMB2 JUN IFITM3 KDELR1 CXCR4 MAPRE2 KLRG1 LARP1 MISFA IQGAP3 INAVA MAP3K12 MOS LAMTOR2 MANSC1 TPR SAMD9 GPR18 ITGB7 CEP170B H2AZ1 KIF22 MOB4 IQGAP1 JAM3 MSH5 ETV6 ITPR2

Column: CAS-116-3016-s003.xlsx-GSEA_hemato_stem_gmt-Unnamed_92
Genes (92): IFNB1 KPNA6 LAG3 LIPA FGR KIF5C MOCS3 LPL FGF10 KATNBL1 KCNT2 KCTD10 INCENP IER3 MAFB RPL30 PHOSPHO2 IRAG2 MSI2 LCMT1 GATAD2A CD320 INTS11 LCN2 RHAG IFT122 ITSN1 ARID4B PEX5 MRPS31 PFKP KAT2A IL21 NAP1L4 CGN LRRC41 KLHDC1 MRNIP TRAF3IP3 ITGA4 DEPP1 GZMB IRAK2 MRI1 LMBRD1 DTL MTERF3 MRPL23 MCOLN2 MATK CFAP54 MED1 ITGA3 NTAQ1 KCNN3 DDX18 IVNS1ABP IFITM3 GPRC5C ITM2A GPSM2 LGALS4 KLF6 MAPK14 MORF4L2 PDXDC1 HOPX LMNA CYB561A3 PARP6 ITM2C LCP1 KMT5C PRKCH IGFBP4 MZT2B JARID2 SAMD9L F2R PDE8A NOD1 KCNK1 JUND JMJD8 MAP2K3 N4BP2 GALNT12 MBTD1 KCNAB3 KIF11 PDCD2 MAGI3

Column: CAS-116-3016-s003.xlsx-GSEA_hemato_stem_gmt-Unnamed_93
Genes (92): PHF6 KCNK6 JMJD8 MDFIC MED14 GSTP1 JAK3 KCTD10 KCNMB1 NDUFB11 MRS2 LCP2 IL1RN MCOLN3 DDX28 LMBR1 RHEBL1 SBDS NANS LCN2 MT2A FN3K MDP1 PDXK NOTCH1 DNMBP ARIH2 HPF1 F2RL1 GCFC2 MAPK11 MTMR10 MAP3K12 FGFR2 PIK3C3 KCTD14 MATN1 LMAN2 KLF7 LRBA KLRC1 PDE4B CHCHD6 TRAF4 LARP1 PATJ KRT7 PROM1 KLHL36 KRT71 IFT43 KCNK10 MPI KCTD20 IKBKG CD34 NEDD4L KLHL29 PIGX LGALS8 KLF3 DAPP1 GZMH MAEL NUP54 GPSM3 KNL1 LPAR4 GDF3 IQGAP3 PGAP2 MYCBP2 IGFBP5 CHAC1 ITFG1 LMNTD2 IFITM10 MPHOSPH10 LIMD1 MSRB2 KCNC1 IL37 PKN1 PGAM1 RPL32 DUSP6 KLF6 MTFR1L ITGB5 KIFAP3 LILRB4 MFHAS1

Column: CAS-116-3016-s003.xlsx-GSEA_hemato_stem_gmt-Unnamed_94
Genes (94): PDK1 MYO10 KCNK3 GRIK5 IFI30 JARID2 MPND LRP12 PLA2G4D NIPAL1 CHD8 KIAA0513 PDE7A LCN1 NDUFS2 PLIN2 GCLC PKP4 LDLRAD4 KLRK1 KRT25 MBP LPO KAT2B MAPKAPK3 KMT2A KATNBL1 PIK3IP1 MGAT5 IL18R1 LACC1 LCP2 OSGIN2 LPP IRF4 GTF2H4 PIGA IFNG ITIH1 PTK2 CISD1 LENG8 KDM6A LDAH FUT8 SF3B1 KLF6 LRRIQ4 MYOT IGF1R E2F2 IWS1 NDUFAF4 MS4A18 KDM3A KRTAP20-2 DDX31 KCNJ6 IL6ST LITAF KLRC2 SAMSN1 MYL9 LRIG2 NR4A1 GZMK LSM7 MAML1 ARL1 MED1 LRWD1 TRAF5 PELI3 MED22 PITX2 MPV17L KPNA6 DCP1B LANCL2 KBTBD11 IL24 METTL27 NACC2 RPL39 NARF FABP5 KLB CD40 DNTT KCNMB2 FPR1 GGT5 MGST2 LAMB3

Column: CAS-116-3016-s003.xlsx-GSEA_hemato_stem_gmt-Unnamed_95
Genes (93): FAIM PDLIM1 IL18RAP LIMS4 FPR2 KLRK1 SH2B3 CISD2 MTARC2 JAZF1 KCTD16 IL10RB JUN KLF13 PKIA KLF2 MEA1 LANCL3 IVNS1ABP LDLRAD4 MIDEAS LTF KCNC4 MICU2 RBM7 LGALS12 PLAA NIFK TRIB2 PLK4 KRT2 LRIG1 KLHL7 PLIN3 PON2 MAPK8IP3 LGALS9B KRTAP7-1 LCMT1 NFU1 MROH1 PHB2 MED14 LTO1 MPV17L2 H3-3A MAGED1 DOCK9 CD48 LACTB IRF8 E2F7 IFITM3 SCHIP1 GIMAP5 KAZALD1 PPP1R3D MCEE MCM5 LSM10 KIF1B P4HA3 NAIP IL2RB RPL41 NCOA2 NRROS ARL2BP LRRC41 KMT2A MIB2 HBA1 MINPP1 FYB1 IL7R PIK3IP1 LARP1 LHX9 KPNA1 MARCHF8 NCKAP1 CIBAR1 MLF2 KLB KIF3A NAT9 NUDT13 KIAA0319 NCKIPSD GGCX GUCY1A1 DENND1C DDX51

Column: CAS-116-3016-s003.xlsx-GSEA_hemato_stem_gmt-Unnamed_96
Genes (93): MEF2A MPDU1 RPLP1 NDUFA7 DENND4B PRDX2 MLLT6 NANOS1 LMO2 ISG20 SEMA6C KCNJ6 KRTAP8-1 PPP1R9A LRBA IFNG LITAF KCTD10 TRIM33 NSG2 SLX4 PLOD3 FAM171B RBPMS FZD1 LARGE1 LEF1 NDUFB11 ARL5A PIGA IL4 IL3RA CD5 CLASRP LAD1 KLHL1 LENG9 MTMR1 NDUFS8 PMP22 KPNA7 KIF1A DRAM1 LY6S MORF4L2 PALLD MPP1 LMNB2 HBB KRTAP3-1 HEBP1 LGALSL KNL1 GYPA PECAM1 LAG3 MECR MRPL4 MRPL11 LYRM2 NHEJ1 PLAC8 CKAP2L INHBA KCTD5 LUM DDX59 KIF5C LY6E LMBR1 PLEKHA1 MRPL44 FTL NFATC2 IRAK2 IL15 E2F8 NOP58 MAN1A2 MMACHC KLHDC4 KIAA0753 GPR183 MDM2 MAPK14 MATN2 KLK4 GINS2 PLD2 MAGI3 MARVELD2 OBI1 KPNA6

Column: CAS-116-3016-s003.xlsx-GSEA_hemato_stem_gmt-Unnamed_97
Genes (91): KLF11 ARL6IP5 LTV1 PRLH CKLF MEPCE KRT1 MCU CD68 FYB1 PAPSS1 NECAP1 UBR2 RPS11 OVGP1 LEF1 LATS1 MRPL30 MESD LY9 IL4I1 H4C3 CLCA2 RCSD1 MED31 SH3BP4 IRF7 KRT12 SMARCD2 KLRG1 KLHDC9 EAPP GM2A NEDD4L LAGE3 ITGAX LRRC40 MRPL49 IL15RA KDR PSMB6 MOB3B GPS2 MAP4K4 HBD MPP1 KRT75 NFIX POLA1 FZD8 LHFPL2 MUC5B MANBA NEURL1B JAG2 KLF16 ORAI2 LPL DEPTOR DSG1 KLF6 MDM4 MBNL1 MARCHF2 PNPLA7 PFAS MAP3K20 IRF2BPL DMXL1 NOPCHAP1 POLI HOMER2 FAM216A MATN4 NLE1 MAF MPG PIK3R6 MRPL21 L1CAM NEDD9 LRCH3 LCE1A LEPR PPARA LMOD2 LDHB MRPS6 LHX1 LLGL1 POLR3C

Column: CAS-116-3016-s003.xlsx-GSEA_hemato_stem_gmt-Unnamed_98
Genes (90): NIPSNAP1 LONP2 MGST1 LIPF METAP1 PGPEP1L MATN1 KIF3A GALNT13 H6PD IL4R MPI POLE2 NFKBIA LSM3 LYN MRPS17 KRT84 USP34 PLAAT1 PRAMEF13 DGCR2 LAMP2 PAPSS2 RBPMS LHX2 PCED1A CLDN8 MAN1A1 GPC5 LAIR1 POLR3E EBNA1BP2 MRPL35 MERTK NUP35 DMXL2 LIF LRBA MFGE8 KIF11 NFIA KRT2 MAFG POLR1A NOP53 JAG1 HPN SRP19 CLDN15 MTA1 IRF9 ARPC1A LAMTOR3 LILRA2 NMT1 MARK4 PSMG4 HBG1 RPS12 RGCC MOS MEF2C MBP SLC25A37 POLDIP3 LTA MRPL45 MRPS34 MYL11 LRWD1 KRT75 KRT13 KRT1 MAP4K5 GRAP2 KLHL28 MCOLN2 MIIP JAM2 G2E3 CD74 IL18R1 MR1 NEDD4 MBNL3 LIAS DSTN KYAT3 PATJ

Column: CAS-116-3016-s003.xlsx-GSEA_hemato_stem_gmt-Unnamed_99
Genes (92): DHCR7 EBP IL18RAP ISG15 LAMC1 LAT GAS2 MPEG1 POMK MGAT2 DNAJC4 LMCD1 LTC4S LMOD1 PRKCD NFIB SLC25A4 H1-10 METTL1 L2HGDH LZTR1 MYO9B MKI67 LSM14A LMX1B MYNN PIGC HPSE2 KIF20A RPS15 DUSP2 LBP MKRN2 POFUT2 LTF JUNB CD79A LSM4 RCAN1 MBP KRT14 MANF MCTS1 NT5C MRPL23 METTL17 MDM2 LARP1 PARP3 PTPRF MTERF2 NTAQ1 CLEC14A MAGOHB HACD3 LAMA5 POLL GPR18 MRPS28 RIMKLB PACRGL NFKBIE ARPC3 PRAG1 KRT81 LANCL2 KRTAP17-1 MTERF4 NOD1 MATN1 GABPB2 PCGF6 LTB JAM3 LMAN1 INCENP POLR1G TSLIG3B HBM SRP54 MRPL57 LMNB1 CLEC10A MACIR PFKFB3 KGD4 MX1 MB IL7R KRT25 NEDD4L SLC60A1

Column: CAS-116-3016-s003.xlsx-GSEA_hemato_stem_gmt-Unnamed_100
Genes (91): PSMA3 PRKAR2B NCOR1 EBF1 MARCKSL1 LAS1L PFKFB4 MAP3K3 POU2F1 NOSTRIN NKAIN3 NT5C3B MAOA DHX9 NOX4 NADK MARCHF5 MRPS35 KAZALD1 LIFR GADD45A LOXL2 MYB POMP KIF22 IRF4 LRIF1 GPR65 FGD5 RPS17 RLIM ECE1 ARPP19 MIDN PCDH7 LIG1 KRTAP3-1 LBH DNASE2 LARP7 MNT NOTCH4 LMOD2 MYOM3 LOXL3 CLEC12A CLIP4 IGF2R ITGA2 MEPCE KCNK13 MKNK2 KRTCAP2 LYSMD2 MAP3K4 HBZ LILRA4 RNASEH2B MBD6 MFSD1 PDK1 LRRC8D PAFAH2 MYF6 LDLRAD4 H3-3B GATA3 CDC20 NCKAP1 MESD MRPS5 ISG20 MID1IP1 MRPL40 NUBP1 HGSNAT MCFD2 LORICRIN MAB21L2 MLF1 SLC2A10 PSD MAL MMP9 PPY LXN SRP72 KRT33B PIK3CD IRF8 MXI1

Column: CAS-116-3016-s003.xlsx-GSEA_hemato_stem_gmt-Unnamed_101
Genes (90): NKX2-8 LUZP4 LST1 MTARC2 PCP4 NREP MYEF2 LMNB1 KRTAP3-1 MYH2 LPAR2 SALL2 PELI1 MAP3K8 HCAR3 MXD1 SLC6A9 LPP NPAS4 MBIP CNOT1 LRRC8A KALRN PRMT3 GAPVD1 KISS1R MGA LCP2 MFHAS1 MME PRKDC KDM6B HCK NECAP2 LSM2 NAGK MMP9 ITGAX PIK3R3 MAP4 CDCA7L PHACTR2 NDEL1 MUC4 MACIR FHL1 MRPL58 PRF1 MCM4 DICER1 MOGS PYCARD PCF11 LRRC4 LHFPL4 NSG2 LRRC40 PSMD14 MAPRE1 LCK POR NUP50 EEF1AKMT1 KIF23 MPV17L2 CLINT1 ARRB1 MLST8 EBI3 NAB2 NANS RNF125 KDF1 LRRC20 NTRK3 SRSF2 GLRX MEIG1 HIGD2A LIN7A MAT2A RCN1 RPS24 DPH5 MIEN1 LAMTOR1 IRF8 MCOLN2 MAP4K2 GTSE1

Column: CAS-116-3016-s003.xlsx-GSEA_hemato_stem_gmt-Unnamed_102
Genes (93): KLF2 LELP1 LRRC45 MARCHF5 LHX9 IGSF3 MYO1D H3C2 MCUR1 S100A8 MBNL1 NUBP1 LY96 KCNA3 KIF2C NR4A1 HNRNPH1 HGF MMP15 PRSS12 IFI30 PIK3CD LRRC71 MDH1 MRPL15 MAN1B1 MEF2D CNRIP1 NAB2 CDH3 LRP10 MED10 MAPRE2 MRPS11 LDHA MYH9 FLT3 PPARG PDCD2 LRRC8C MTMR7 MYO5A LRP1 NDRG1 METRNL PLEKHO1 OLR1 NCBP3 RGCC MAP3K3 PSMD1 LPIN2 NAPSA MAP4K3 CLP1 MR1 KRTCAP3 LY6G6D RPL31 ITGB1 MTFP1 DIMT1 PTCD3 EGR1 MT1A KDM7A LGALS8 NFIA SENP6 KIF6 MYOF MAGEA3 ITGAX TCIRG1 PABIR2 GNAO1 DTNA EEPD1 LSR MND1 GCNT1 MID1IP1 PIP4K2A MMP1 PEX16 NR1D2 LIPG PAQR7 PRG2 MRPL21 SLC9A7 QARS1 ASAP2

Column: CAS-116-3016-s003.xlsx-GSEA_hemato_stem_gmt-Unnamed_103
Genes (90): KIF4A ASH2L POLR1E MAGEB3 PLCG1 GOLIM4 PROSER2 LELP1 MAP7 NCAPG2 MELK ITM2C RAB3IP NDUFA6 MBOAT7 MLEC NDUFA7 GPER1 NCK1 LDLRAD4 RPL26 MBNL3 SMAP2 KDR MAP3K6 EHD1 MYO1F ITGB1 LGALS9B S100A9 IRF7 LYZ MOG LYZL4 LAMP2 NFYC MAD2L1 LRRC57 FLVCR1 CLPTM1L HIPK1 MYD88 MEF2A PEX7 MAD1L1 MRC2 LSM14A LIN7A DIRAS2 MTMR3 KLF6 SERPINB4 MRPL41 NR4A2 MATR3 MRPS16 NUB1 LTB4R MTFR2 N4BP3 METTL3 COA7 OSR1 MMP13 PAFAH2 MRPS21 NFIX EGLN3 NUDT22 PDGFB MYO3B NAXE LYPD6B RABEPK H4C7 MAP3K3 MAP6 CDH6 RACGAP1 HOPX KNDC1 PPARGC1A MPL PVALB MRM2 LEMD1 PFN1 PLXNA3 MCOLN2 IGF2R

Column: CAS-116-3016-s003.xlsx-GSEA_hemato_stem_gmt-Unnamed_104
Genes (91): LITAF MOCOS DYM NRXN1 CORO2A MRPS34 MIDN MCM6 LYL1 NAAA PLSCR1 ASL MAP2K6 LGALS8 METTL27 LUC7L2 LY6E MLLT6 KCNJ8 MMP9 LGALS3BP PGAP2 RSL1D1 MAPK12 MPZL2 HAL MYOF MCM3 OVGP1 PDK1 MBNL1 NDUFAF1 KLHDC8A MRI1 RAB6B KLRG1 PAICS GPATCH1 FRMD4B MBP NDUFAF4 MANSC1 NEFM MAPK13 PHTF2 TERT NFKBIZ SLC1A2 MSI2 GRIA3 PPCDC RASSF4 MRTFA N4BP1 NXPE1 NEB PPP6R1 COA5 EHD3 IGSF6 MAN1C1 ISG20 MOS PSMA7 KRT27 RFC3 HSPA1A NOXO1 POFUT1 PXMP2 SATB1 PCSK1 CDK8 EIF4EBP1 MIS18A JCHAIN MLH1 KRABD3 MYO1F NR4A3 LHX5 MCM2 MBTPS1 DIS3L MRPS2 LONRF3 MTM1 RUNX1 SNTA1 SLC60A2 MAP1B

Column: CAS-116-3016-s003.xlsx-GSEA_hemato_stem_gmt-Unnamed_105
Genes (93): RFX7 RPN1 MRPL9 HNRNPA1 NRXN3 MSN MT1E PDRG1 LONRF3 MTHFD1 MYORG HCN2 SOS1 MTRR PARM1 MRPL17 TET2 KPNA2 KRT79 PGD MSL2 COL5A1 NF1 KRT7 MIEN1 PRMT3 MARCHF5 PSAP NABP1 MCM4 MECR NCF1 EIF5AL1 NAV2 NUF2 NOCT LTB4R DZIP3 RERE MSI2 PDCD4 IL10RA MANF KCTD12 KIF11 SELL MAN1A1 LRRC42 MAPK6 HSPA1B HCAR3 ASMTL LRRC1 NEK4 MAPK13 MFAP2 NCMAP MMP12 LMNB1 SLC9A5 MICOS10 PIGX RALGPS2 NUP210 PADI4 MRPL12 LGI4 PARPBP MSH3 CPEB1 MYOZ1 MLF1 RANBP9 NECAP1 FRMD6 DLAT EIF4EBP2 GPCPD1 SARAF PRKCH LAMP3 MICA MGST1 PTK2B MCCC2 MROH1 RUNX2 CDKN3 MAPK4 MBD1 KCNAB1 MAP2K1 MCCC1

Column: CAS-116-3016-s003.xlsx-GSEA_hemato_stem_gmt-Unnamed_106
Genes (93): IL13RA1 MNAT1 SC5D LPAR1 HNRNPDL GALNT7 MFF MIOS PTCD2 LSM7 MSRA NLRC5 MRPS2 NOTCH1 LTB PHLDB2 THPO MMP13 SLIT2 LPP NCOA3 RSU1 ATF2 PHF14 DMAC2 MFSD2A NEFH ELANE MCM3 NXPE3 NEK4 PCDH9 CDO1 MC1R NMNAT1 MTMR3 HLA-DMA MSH6 PCMTD2 OAZ2 NCKAP1 RGL3 MCEMP1 PTPN12 LTB4R2 ELOA HSPA6 GPX4 LY6E MRM2 SEL1L3 MDN1 EFHC1 LGR6 MAP1S PRKCQ PHLDB1 MSI1 NME2 CRACD NBEAL2 MAP1B MPHOSPH9 MB21D2 RHAG ME2 PRRG1 PKD2 LAMP3 MYOM3 MTMR11 MCM5 PDCD6 MT2A LACTB NSD3 KEL MZT2A MMD RAMP1 COMMD5 MKKS RAP1B KIF20A MTARC2 SPAG4 LAG3 HMMR KLHL7 SGCB N4BP1 MRPL42 NDRG1

Column: CAS-116-3016-s003.xlsx-GSEA_hemato_stem_gmt-Unnamed_107
Genes (91): MTFR1L MEIS1 RGS12 OSTF1 ELOVL7 LAMB2 NOL11 CDS2 PTPN2 PTK2 LRRC8D NEFL KLF5 MR1 MKNK1 MRPL14 NEDD1 RAPGEF4 OARD1 MAFB PRPF31 TINF2 NOD1 MARCHF4 MTERF3 SCOC RMDN1 SH3BP4 PTPN23 MTDH NEK9 MLXIP HOMER3 MCTS1 MAOA KLRC1 SLC75A1 GRINA CPNE8 PICALM MMAA LGALS1 MAP3K5 PHLDA3 SCIN MMP14 LAX1 ID1 DNAJC15 NDE1 KIF22 MDFIC MTMR9 MNT MPC2 ST3GAL4 PCYOX1 EIF4B LRRC8C LHFPL4 NSMCE1 CREM PDE6G ATG12 MFHAS1 RAP1GDS1 NASP HOXB13 NTRK3 NELFA IL18RAP PISD MZT2B MIEF2 MDGA2 PDE3B EMP2 MTARC2 HNMT SMAD6 GATA2 N4BP1 NIPSNAP3B MED12 NEK6 PLA2G6 MAP3K2 SLC17A9 NCOR1 MSH2 MTMR3

Column: CAS-116-3016-s003.xlsx-GSEA_hemato_stem_gmt-Unnamed_108
Genes (91): IL1RN MANF SLC16A7 MEAF6 PAIP1 SERF2 NFIC PFN2 MATN1 HOXC8 CPOX NAIF1 MEOX2 DPAGT1 MRPL4 MKI67 MIS18BP1 NPNT MC3R NCBP2 MAP4K3 NUBP2 GATM MTMR10 CDX2 KLRG1 HOOK1 MYCL NDRG3 SLC25A36 OAZ2 LCK EMP1 IFI44 QSER1 RMC1 MEIOC MGST3 PDCD4 ST3GAL5 MPZL1 NDUFAF4 MLKL MTMR4 NIPAL1 GRIPAP1 NDUFB10 PINK1 MRPS33 MYH14 MYD88 MAP1A MMRN2 MMACHC MYLIP NSG2 ELMO1 RRM1 RAPGEF6 PTTG1IP MEGF6 PLS3 RNF225 NOTCH1 PRRG1 LYSMD3 LGALS3 KIF2C KLHDC8B ATIC NEK7 NOL7 MYADM MOCOS LARGE1 MEPCE PLEKHA1 SCO1 PEBP1 CRTC1 PARP12 LTB4R HOMER3 MTHFD2 TP53 PKP2 MGLL RAB22A NTPCR NEMF MSTO1

Column: CAS-116-3016-s003.xlsx-GSEA_hemato_stem_gmt-Unnamed_109
Genes (92): PPA1 PLP1 MSRA MICALL2 NDUFA2 PHYH GCSH RYR3 NR3C1 METTL26 LIG1 TRIP13 MPEG1 GTF2A1 KIF4A MCM4 CDX4 NAA38 MTMR6 MAFB NCAPG2 MLLT3 NUP210 MFSD2B MLF1 RASGRP1 NDUFS2 STK17B LCA5 IL21R PBX2 NOVA1 MKI67 MYCBP2 MYF5 NOTCH2 PLCB4 NFYC PLEKHA5 SLC1A3 NCK1 MON1B HRH4 PLEKHA2 IFI6 ENPP2 HSPB8 SRPK3 MMP8 PUS3 NUDT19 NCAPD2 MVP PSMB10 SDF2L1 MDH2 MYO9B MGAT1 OIP5 MGLL NABP2 PARP8 MAPK13 KLK1 NR4A1 RAD51D PALMD MS4A7 LGALS3BP DPH5 RAB3IP SMARCA1 NEUROG3 ATP1A1 LINGO2 CPTP MPL NAMPT NSA2 HPSE RNF32 RNF19B NDC80 LZTR1 ENDOU NHSL3 PFDN5 ERO1A MRPL42 KLRK1 MAP3K2 MROH1

Column: CAS-116-3016-s003.xlsx-GSEA_hemato_stem_gmt-Unnamed_110
Genes (87): CSRNP1 NEK9 SEL1L2 KRTCAP2 LRCH3 MRPL49 NCAPH MTPN LITAF STAM2 MRPL44 NCKAP5 MYLIP RORB MYH10 NEIL1 NRP1 MARCO METTL3 HTRA3 PPIC SMARCA2 OXA1L RPF1 KRTCAP3 PHF19 EPX MCOLN3 IFT20 RAI1 NPR2 MGST2 CEACAM1 POLR1B SART3 RANBP10 MRPL1 NIPBL NAMPT LDB2 PLS3 PARD6G RFX1 DTNBP1 SYNE3 MKRN3 ORMDL2 ESCO2 GTPBP2 PIK3R5 NAP1L1 NINJ1 MYOF IL2RB KIFC1 NUDT5 MAP3K8 MYH14 MXD3 NBR1 CRYBG2 PMF1 PDK1 MKNK1 IFI30 NDUFA7 NUCB1 MEX3D MEST MX2 ICAM1 PTPN6 NFAM1 NDUFA12 POLA1 MAF MRPL42 RAB13 MRPS14 SORL1 NSDHL ATP2A2 PCNX3 NDUFS5 TSR2 MPC2 MMACHC

Column: CAS-116-3016-s003.xlsx-GSEA_hemato_stem_gmt-Unnamed_111
Genes (90): CSF2RB PPP1R2 NAV1 MFNG MAP4K4 MAFF MYADM MYLK DUSP19 METTL13 PARP6 HYKK PPP3CA NCAPH2 PCSK7 MS4A3 MRPL11 LCAT NEB ETV4 NIPSNAP1 ATP2C1 MBD2 RABL3 MYBL2 NEDD4L NDUFAF4 KLRG1 TARP ERV3-1 LDAF1 MTA1 CTBP2 SUCLG1 MRPL52 MYD88 PI4K2B MID1IP1 UBA1 NME7 MMP8 NEK4 MS4A1 SCD NCBP3 PNN PCK1 IFT74 MRPS11 S100PBP SFXN4 LMNB1 NFKBIL1 NDUFB11 PBX3 NLGN1 OSBPL1A MYO10 MLX IFNA4 POLR3A NELL1 PVR PDK3 IER2 NBEAL2 NECAB2 IL7R NDRG1 PPM1M SNRPB2 LYPD2 LDHAL6B RDH5 RGS10 NEK7 PLCB1 RAMP1 CEBPG MST1R MIIP SOCS2 NSUN6 ERN1 NT5E NUP160 NSL1 TCF7 GUCD1 RRAD

Column: CAS-116-3016-s003.xlsx-GSEA_hemato_stem_gmt-Unnamed_112
Genes (93): RRAS MTARC2 MCFD2 SALL3 NID1 OLFML3 NANOG N4BP1 P2RY6 UBE2T IER3 PPP1R14B PCBP4 GNA15 MRPL16 MTHFD1L SPAST NDUFB4 TERT PDLIM4 MOB3B LGALS1 DYNLRB1 SIGLEC5 PRELID3A NF2 SLC27A2 NCOR2 MLLT11 RALGPS1 PDC ATP5F1B NUCB2 MBD3L1 TGFBR1 RIC8B IL13RA1 RANBP3L MSRB3 NKX1-2 RAPGEF4 MTNR1A NDUFB6 IGFBP2 PIAS2 MARCHF5 MYL4 NOL4 NDUFB10 MANF MRPS21 LENG8 TMEM140 ERO1B NEK9 PPOX NUAK2 NSUN2 KLRK1 POLR1E NUP85 LSP1 MYO5A GYPA SPINK2 NAB1 NOA1 NIN REPIN1 LCN2 MORN2 MND1 MTMR11 NTAQ1 MUC1 MOV10 ISG20 PPP2R1B NDUFA8 NES NR2C2AP IFI27 CELA2A CSGALNACT2 PSAP MMP10 PCDH7 CWF19L1 NDRG3 EVI2A PDE1B NEK6 ETV5

Column: CAS-116-3016-s003.xlsx-GSEA_hemato_stem_gmt-Unnamed_113
Genes (93): EVI2B GNAI1 NFKB1 MAP3K14 TGM2 NDUFA9 N4BP1 LXN RTF2 NADK SLF1 MOS MPP1 NEFH NAA25 MPIG6B MRPL22 ATP5IF1 NMBR PCP2 CERS2 TGFBI KGD4 IL17RB NFATC3 PRPF6 KRTCAP2 NTN1 NEIL3 MCRIP1 ESAM NUFIP1 CYP4V2 MUTYH NDFIP1 NDUFB3 IFIT1B RGS14 SPTBN1 POLR2I CSNK1G3 PCTP NIPAL3 IER5 NDUFB8 XRCC2 PSD4 NES PA2G4 OLFML2B NUDT5 RNF122 HACE1 NISCH NKD2 NUP210 MRAS MTREX MTMR11 REPS1 LGI3 MOSPD3 PPP1R14B LY6E RAPGEF6 PDGFRA MYOF SAMM50 MTNR1B PIP4K2A LKAAEAR1 PREX2 SMIM40 NPTXR ITGAM ECHDC3 IGFBP7 MTMR14 PSMA2 PEPD NPHP4 NSFL1C MCOLN2 LGALS3 RAPGEF4 MPP7 MYO1F SPG21 PDE4B TMEM187 EXO1 OSTF1 NID1

Column: CAS-116-3016-s003.xlsx-GSEA_hemato_stem_gmt-Unnamed_114
Genes (90): NFKBIA PSMC5 NAB1 LIMD1 MYBPH NUSAP1 SQOR TJP2 SBNO1 OXLD1 F11R MRPL13 MTHFD1 NUTF2 TMPRSS11D MAP2 IL2RG HAGH NR1I3 NACC1 ST3GAL6 MTDH LAG3 LMCD1 NELFCD PFDN5 MGAT1 LYN RFC1 ITGB2 RIPK1 PGD PRKACB RWDD1 NPHP3 RAPGEF6 SNUPN MYO5A PIM1 NUDT3 PDF EEF2KMT PRKAG2 IL12A MYEOV NDUFA8 MFAP3L NEK7 NISCH TLR2 MARCHF6 PABIR1 NSDHL NR4A1 PADI1 PDK2 ATP5MC3 LHX9 NIBAN2 IGF1 NTAQ1 EVI2B NAB2 NDUFS6 PBXIP1 PTGIS GOLIM4 MEIG1 MUTYH NEU2 NKX2-8 CFH NSMF CTSB PRPSAP1 RCN2 NKTR NFE2L2 SMC1A MRPL41 RNF144A PPP2R3A MTMR6 CYSLTR1 MYBPC1 MRPS30 PLK4 OSBPL3 MRPL23 EXOSC4

Column: CAS-116-3016-s003.xlsx-GSEA_hemato_stem_gmt-Unnamed_115
Genes (90): MUC1 HEBP1 SDC1 NR4A1 PRRG4 F10 TLE3 LGALS1 MIDN NCBP2AS2 PEA15 RMDN1 OSBPL3 MYLK OSBPL1A NADK PDZD2 CHD1 SORD MDP1 PSMC6 NGRN PDE8A TCEAL9 LIX1L ELOVL5 NFKBIZ NREP NIPSNAP1 MYH11 RNF167 MYH13 MAD2L1 LITAF EXOSC5 SCARF1 NRDE2 LMNA NSG2 MOXD1 IL1A MYADM NBR1 NEURL1B PDCL3 OGT PRAF2 MXRA8 PRMT3 TNIK N4BP2 PFN2 MRPL49 PABPC4 GUCY1A1 OBSL1 PSMD11 NUP43 NSMF RAB40C PGAP1 DAG1 MGST2 RASSF2 PHTF2 NDRG3 IL13RA1 NME8 VAMP5 MS4A6A PIP4P2 IRAG2 MYDGF CTSC ATP5MF OMA1 NLRP9 PLP2 RGS16 METTL21A PCDH20 NEDD9 NEDD4L NRK SRP9 MRPL16 RFLNB NDUFS7 SPCS3 NCAPG

Column: CAS-116-3016-s003.xlsx-GSEA_hemato_stem_gmt-Unnamed_116
Genes (93): SEMA4F IRAK4 PTPN13 NSG2 OSTM1 NECAP2 PIGA NCAPG2 IL1B F13A1 FAM220A NADSYN1 RMDN3 PMM1 PSMD12 SSR1 NAGK PRSS12 NCF1 LGALS3 NR4A2 VPREB1 NHEJ1 PDE4DIP TMEFF2 PHF8 PDCD7 NENF ELP3 IL15 TOP3B PARL SPTA1 NUDT9 NUP50 DAGLA OMD HACD1 MTUS1 PLA2G15 ITK MAPK6 NUP85 NFIC MIF MYLK NFIX ODR4 MYH7 NCBP1 NCBP3 NAP1L3 LPGAT1 ST6GALNAC4 NPC1 RPL19 NUP210 PSMD3 MIDN PABPC1L MYO10 MYADML2 PGRMC1 SCGN PHAX PEAK1 OSBPL6 HECTD1 MSH2 MYCBP2 NME7 TCF12 MYO3A NOP56 CTSG MTMR10 LPIN1 NOCT RGS10 ATP5PF MRPL2 CHD1L IGLL1 PFKFB3 RAB5C MMP12 NSMCE4A RBCK1 LPP PRKAG1 RGS3 EZR PAFAH1B1

Column: CAS-116-3016-s003.xlsx-GSEA_hemato_stem_gmt-Unnamed_117
Genes (92): PLAC8 TFPI MMP8 PDE6D TBCB SSR2 NAP1L4 NCKAP1 MYO5A OPN1SW LRRC36 F2RL3 NUDT4 PSME2 JCHAIN NSG2 MKRN3 RPS29 RBM38 PHC3 NFYA NCAPH PCSK1 OR2B2 OMD IL1R2 PHIP PLP2 PTPRG LPIN1 PHACTR2 RNF167 SSX2IP MCM10 NELL2 CTSS IL18RAP PRKRIP1 LIG1 HEMGN NEFH NRROS PEX11A PDCD5 MRPL40 HADH ELP6 JAZF1 SERPIND1 ZNF124 PMS2 NAPSA MLX OAZ2 MTX1 MZB1 NDP NPRL2 NFATC1 SEMA3F NR2F2 TRIM23 PHF14 PTPN2 N4BP1 OPCML RALBP1 NGRN DAPK1 NUSAP1 CHIA NOP58 LRCH4 PHLPP2 PDE1B NDUFAF5 FGD2 RNF149 PHF20L1 PSME3 RNF122 NTPCR MUC1 OSBP F2R NAA38 PAFAH2 TMEM116 ATP5PO IGSF6 MX1 NAAA
